Paper: PMC8446460
Gene lists read by software from the paper's tables and supplementary files (Rummagene). Names were converted to human gene symbols, whatever the organism studied; row order is not kept.

Column: Table_3.XLS-Sheet1-id
Caption: did low-risk group patients (Figure 3G). Detailed information about coefficient profile is summarized in **Supplementary Table 3**  Click here for additional data file
Genes (5): AKR1C3, AURKA, CAV1, SLC7A11, TRIB3

Column: Table_4.XLS-results2-Unnamed_3
Caption: Click here for additional data file
Genes (6): AKR1C3, AURKA, CAV1, GAPDH, SLC7A11, TRIB3

Column: Table_1.XLS-Sheet1-Symbol
Caption: markers of ferroptosis in this study, and 259 genes were considered for further experiments (**Supplementary Table 1**)  Click here for additional data file
Genes (240): ABCC1, ACO1, ACSF2, ACSL3, ACSL4, ACVR1B, AGPAT3, AIFM2, AKR1C1, AKR1C2, AKR1C3, ALB, ALOX12, ALOX12B, ALOX15, ALOX15B, ALOX5, ALOXE3, ANGPTL7, ANO6, ARRDC3, ASNS, ATF3, ATF4, ATG13, ATG16L1, ATG3, ATG4D, ATG5, ATG7, ATM, ATP5MC3, ATP6V1G2, AURKA, BACH1, BAP1, BECN1, BID, BMAL1, BNIP3, BRD4, CA9, CAPG, CARS1, CAV1, CBS, CD44, CDKN1A, CDKN2A, CDO1, CEBPG, CHAC1, CHMP5, CHMP6, CISD1, CISD2, CS, CXCL2, CYBB, DDIT3, DDIT4, DNAJB6, DPP4, DRD4, DRD5, DUOX1, DUOX2, DUSP1, EGFR, EGLN2, EIF2AK4, EIF2S1, ELAVL1, EMC2, ENPP2, EPAS1, FADS2, FANCD2, FBXW7, FH, FLT3, FTH1, FTL, FTMT, G6PD, GABARAPL1, GABARAPL2, GABPB1, GCH1, GCLC, GDF15, GLS2, GOT1, GPT2, GPX2, GPX4, HAMP, HAVCR1, HBA1, HELLS, HERPUD1, HIC1, HIF1A, HILPDA, HMGB1, HMOX1, HNF4A, HRAS, HSD17B11, HSF1, HSPA5, HSPB1, IDH1, IFNG, IL33, IL6, IREB2, ISCU, JDP2, JUN, KEAP1, KLHL24, KRAS, LAMP2, LONP1, LPCAT3, LPIN1, LURAP1L, MAFG, MAP1LC3A, MAP3K5, MAPK1, MAPK14, MAPK3, MAPK8, MAPK9, MIOX, MT1G, MT3, MTDH, MTOR, MUC1, MYB, NCF2, NCOA4, NF2, NFE2L2, NFS1, NGB, NNMT, NOS2, NOX1, NOX3, NOX4, NOX5, NQO1, NRAS, OTUB1, OXSR1, PANX1, PCK2, PEBP1, PGD, PHKG2, PIK3CA, PLIN2, PLIN4, PML, PRDX1, PRDX6, PRKAA1, PRKAA2, PROM2, PSAT1, PTGS2, RB1, RELA, RGS4, RIPK1, RPL8, RRM2, SAT1, SCD, SCP2, SELENOS, SESN2, SETD1B, SIRT1, SLC1A4, SLC1A5, SLC2A1, SLC2A12, SLC2A14, SLC2A3, SLC2A6, SLC2A8, SLC38A1, SLC3A2, SLC40A1, SLC7A11, SLC7A5, SNX4, SOCS1, SP1, SQSTM1, SRC, SRXN1, STAT3, STEAP3, STMN1, TF, TFAP2C, TFR2, TFRC, TGFBR1, TLR4, TMBIM4, TNFAIP3, TP53, TP63, TRIB3, TSC22D3, TUBE1, TXNIP, TXNRD1, UBC, ULK1, ULK2, VDAC2, VEGFA, VLDLR, WIPI1, WIPI2, XBP1, YWHAE, YY1AP1, ZEB1, ZFP36, ZFP69B, ZNF419

Column: Table_1.XLS-Sheet1-HGNC_ID
Caption: markers of ferroptosis in this study, and 259 genes were considered for further experiments (**Supplementary Table 1**)  Click here for additional data file
Genes (240): ABCC1, ACO1, ACSF2, ACSL3, ACSL4, ACVR1B, AGPAT3, AIFM2, AKR1C1, AKR1C2, AKR1C3, ALB, ALOX12, ALOX12B, ALOX15, ALOX15B, ALOX5, ALOXE3, ANGPTL7, ANO6, ARRDC3, ASNS, ATF3, ATF4, ATG13, ATG16L1, ATG3, ATG4D, ATG5, ATG7, ATM, ATP5MC3, ATP6V1G2, AURKA, BACH1, BAP1, BECN1, BID, BMAL1, BNIP3, BRD4, CA9, CAPG, CARS1, CAV1, CBS, CD44, CDKN1A, CDKN2A, CDO1, CEBPG, CHAC1, CHMP5, CHMP6, CISD1, CISD2, CS, CXCL2, CYBB, DDIT3, DDIT4, DNAJB6, DPP4, DRD4, DRD5, DUOX1, DUOX2, DUSP1, EGFR, EGLN2, EIF2AK4, EIF2S1, ELAVL1, EMC2, ENPP2, EPAS1, FADS2, FANCD2, FBXW7, FH, FLT3, FTH1, FTL, FTMT, G6PD, GABARAPL1, GABARAPL2, GABPB1, GCH1, GCLC, GDF15, GLS2, GOT1, GPT2, GPX2, GPX4, HAMP, HBA1, HELLS, HERPUD1, HIC1, HIF1A, HILPDA, HMGB1, HMOX1, HNF4A, HRAS, HSD17B11, HSF1, HSPA5, HSPB1, IDH1, IFNG, IL33, IL6, IREB2, ISCU, JDP2, JUN, KEAP1, KLHL24, KRAS, LAMP2, LONP1, LPCAT3, LPIN1, LURAP1L, MAFG, MAP1LC3A, MAP3K5, MAPK1, MAPK14, MAPK3, MAPK8, MAPK9, MIOX, MT1G, MT3, MTDH, MTOR, MUC1, MYB, NCF2, NCOA4, NF2, NFE2L2, NFS1, NGB, NNMT, NOS2, NOX1, NOX3, NOX4, NOX5, NQO1, NRAS, OTUB1, OXSR1, PANX1, PCK2, PEBP1, PGD, PHKG2, PIK3CA, PLIN2, PLIN4, PML, PRDX1, PRDX6, PRKAA1, PRKAA2, PROM2, PSAT1, PTGS2, RB1, RELA, RGS4, RIPK1, RPL8, RRM2, SAT1, SCD, SCP2, SELENOS, SESN2, SETD1B, SIRT1, SLC1A4, SLC1A5, SLC2A1, SLC2A12, SLC2A14, SLC2A3, SLC2A6, SLC2A8, SLC38A1, SLC3A2, SLC40A1, SLC7A11, SLC7A5, SNX4, SOCS1, SP1, SQSTM1, SRC, SRXN1, STAT3, STEAP3, STMN1, TAFAZZIN, TF, TFAP2C, TFR2, TFRC, TGFBR1, TLR4, TMBIM4, TNFAIP3, TP53, TP63, TRIB3, TSC22D3, TUBE1, TXNIP, TXNRD1, UBC, ULK1, ULK2, VDAC2, VEGFA, VLDLR, WIPI1, WIPI2, XBP1, YWHAE, YY1AP1, ZEB1, ZFP36, ZFP69B, ZNF419

Column: Table_2.XLS-Sheet1-CD83
Caption: was used to evaluate the immune infiltration status of patients in different risk groups (**Supplementary Table 2**)  Click here for additional data file
Genes (27): B2M, BACH2, BTLA, CCL16, CCL17, CCL5, CD1A, CD2, CD4, CD40, CD8A, CLEC4C, CMA1, CXCL10, DDX4, EVI2B, GPR146, HLA-E, IDO1, IFNG, IL12RB2, ITM2C, KLRC1, PDCD1, PMCH, PRF1, VSIR

Column: Table_2.XLS-Sheet1-LAMP3
Caption: was used to evaluate the immune infiltration status of patients in different risk groups (**Supplementary Table 2**)  Click here for additional data file
Genes (25): BANK1, CCL22, CD19, CD1E, CD226, CD274, CD38, CD58, CD68, CXCL13, CXCR3, GZMA, HLA-A, HSD17B11, IFIT1, KLRF1, LAG3, LAIR2, MS4A2, PLAT, SELP, TBX21, TMPRSS6, TPO, VSIR

Column: Table_2.XLS-Sheet1-CCL1
Caption: was used to evaluate the immune infiltration status of patients in different risk groups (**Supplementary Table 2**)  Click here for additional data file
Genes (22): AHR, BLK, CCND1, CD160, CD209, CD27, CD70, CD8B, CLEC5A, CTLA4, CTSC, CXCR5, GZMB, HLA-C, IFIT2, KDM6B, LGALS9, SMAD2, TAP1, TGFBR2, THEMIS2, TPSAB1

Column: Table_2.XLS-Sheet1-Unnamed_5
Caption: was used to evaluate the immune infiltration status of patients in different risk groups (**Supplementary Table 2**)  Click here for additional data file
Genes (18): BTLA, CCL13, CD244, CD28, CXCL10, CXCL2, CXCR6, CYBB, GLYR1, ICOSLG, IFIT3, IL3RA, LAPTM4B, LGMN, MEGF9, PDCD1LG2, STAT4, TNFRSF9

Column: Table_2.XLS-Sheet1-Unnamed_6
Caption: was used to evaluate the immune infiltration status of patients in different risk groups (**Supplementary Table 2**)  Click here for additional data file
Genes (16): CCL14, CD274, CD38, CD40LG, CD79A, CXCL13, FUCA1, GATA3, HLA-DQB1, ICOS, IRF7, MNDA, NECTIN3, PLAUR, SLAMF1, TFRC

Column: Table_2.XLS-Sheet1-Unnamed_7
Caption: was used to evaluate the immune infiltration status of patients in different risk groups (**Supplementary Table 2**)  Click here for additional data file
Genes (17): AIM2, CD79B, CD80, CTLA4, CXCL9, F5, GPNMB, HLA-DQB2, ICOS, IL12RB2, IL26, IRF8, ISG20, NLRP12, RNF145, TGFBR3, TNFSF14

Column: Table_2.XLS-Sheet1-Unnamed_8
Caption: was used to evaluate the immune infiltration status of patients in different risk groups (**Supplementary Table 2**)  Click here for additional data file
Genes (16): FCRL1, GNLY, HAVCR2, HLA-DQA2, HS3ST2, IL11RA, LILRA4, LTA, MMP7, MX1, NETO2, PADI4, PDCD1LG2, SLAMF1, TIGIT, TNFSF15

Column: Table_2.XLS-Sheet1-Unnamed_9
Caption: was used to evaluate the immune infiltration status of patients in different risk groups (**Supplementary Table 2**)  Click here for additional data file
Genes (16): ADAT2, CCL11, CSF2, FCRL3, GZMB, HLA-DQA1, ICAM1, KLRD1, LAG3, LGMN, MX2, PHEX, SELL, TIGIT, TNFRSF18, TNFSF18

Column: Table_2.XLS-Sheet1-Unnamed_10
Caption: was used to evaluate the immune infiltration status of patients in different risk groups (**Supplementary Table 2**)  Click here for additional data file
Genes (15): CD70, CHST2, HLA-A, HVCN1, IFNG, IL4I1, IRF4, LAIR1, MMP9, MX2, PLD4, RSAD2, TNFRSF25, TNFSF4, TRANK1

Column: Table_2.XLS-Sheet1-Unnamed_11
Caption: was used to evaluate the immune infiltration status of patients in different risk groups (**Supplementary Table 2**)  Click here for additional data file
Genes (14): CTLA4, CXCL9, HLA-DMA, IL12A, IL33, PRKCQ, PTCRA, RALGPS2, TIGIT, TM4SF19, TNFRSF4, TNFSF10, TNFSF8, TNFSF9

Column: Table_2.XLS-Sheet1-Unnamed_12
Caption: was used to evaluate the immune infiltration status of patients in different risk groups (**Supplementary Table 2**)  Click here for additional data file
Genes (9): ANXA1, CXCL12, FCRL5, HLA-DOB, ICOSLG, IL12B, NFE2L3, TNFRSF8, TNFSF9

Column: Table_2.XLS-Sheet1-Unnamed_13
Caption: was used to evaluate the immune infiltration status of patients in different risk groups (**Supplementary Table 2**)  Click here for additional data file
Genes (8): CXCL10, HLA-DRB1, IRF1, KIR3DL1, LIMA1, SIRPG, TLR2, TNFRSF9

Column: Table_2.XLS-Sheet1-Unnamed_14
Caption: was used to evaluate the immune infiltration status of patients in different risk groups (**Supplementary Table 2**)  Click here for additional data file
Genes (8): BMPER, CD86, HFE, IL1R2, LPXN, PLA2G2D, PRF1, TNFSF14

Column: Table_2.XLS-Sheet1-Unnamed_15
Caption: was used to evaluate the immune infiltration status of patients in different risk groups (**Supplementary Table 2**)  Click here for additional data file
Genes (7): BMP8A, HLA-B, ICOS, IL2RG, ITGA2, PDCD1, STAT1

Column: Table_2.XLS-Sheet1-Unnamed_16
Caption: was used to evaluate the immune infiltration status of patients in different risk groups (**Supplementary Table 2**)  Click here for additional data file
Genes (7): CCL5, CXCL11, HLA-DRB5, HSDL2, LAIR1, MX1, TBX21

Column: Table_2.XLS-Sheet1-Unnamed_17
Caption: was used to evaluate the immune infiltration status of patients in different risk groups (**Supplementary Table 2**)  Click here for additional data file
Genes (6): HLA-DOA, HMOX1, HTATIP2, IL21R, LCK, TNFRSF8

Column: Table_2.XLS-Sheet1-Unnamed_18
Caption: was used to evaluate the immune infiltration status of patients in different risk groups (**Supplementary Table 2**)  Click here for additional data file
Genes (6): CD276, FKBP1A, HLA-DPB1, IL17B, TNFSF15, TRAF3IP3

Column: Table_2.XLS-Sheet1-Unnamed_19
Caption: was used to evaluate the immune infiltration status of patients in different risk groups (**Supplementary Table 2**)  Click here for additional data file
Genes (6): CD86, HLA-DRA, TIGIT, TIRAP, TNFRSF14, TNFRSF9

Column: Table_2.XLS-Sheet1-Unnamed_20
Caption: was used to evaluate the immune infiltration status of patients in different risk groups (**Supplementary Table 2**)  Click here for additional data file
Genes (5): CCR8, IDO2, IL33, ILF2, MAL

Column: Table_2.XLS-Sheet1-Unnamed_21
Caption: was used to evaluate the immune infiltration status of patients in different risk groups (**Supplementary Table 2**)  Click here for additional data file
Genes (5): CD276, CX3CR1, LILRB1, LTA, PTGES

Column: Table_2.XLS-Sheet1-Unnamed_22
Caption: was used to evaluate the immune infiltration status of patients in different risk groups (**Supplementary Table 2**)  Click here for additional data file
Genes (6): CCR8, CD40, DOK2, HLA-F, SLC35F2, TNFRSF12A

Column: Table_2.XLS-Sheet1-Unnamed_23
Caption: was used to evaluate the immune infiltration status of patients in different risk groups (**Supplementary Table 2**)  Click here for additional data file
Genes (6): CD6, HLA-G, IL21R, SCARB1, TNFRSF4, TNFSF12

Column: Table_2.XLS-Sheet1-Unnamed_24
Caption: was used to evaluate the immune infiltration status of patients in different risk groups (**Supplementary Table 2**)  Click here for additional data file
Genes (6): AHCYL1, CD14, CSF3, HLA-DMB, PAG1, TNFSF14

Column: Table_2.XLS-Sheet1-Unnamed_25
Caption: was used to evaluate the immune infiltration status of patients in different risk groups (**Supplementary Table 2**)  Click here for additional data file
Genes (6): BLNK, HHLA2, HLA-DPA1, LAX1, SOCS2, TNFSF4

Column: Table_2.XLS-Sheet1-Unnamed_26
Caption: was used to evaluate the immune infiltration status of patients in different risk groups (**Supplementary Table 2**)  Click here for additional data file
Genes (5): BMP3, CD244, ETV7, IFIT3, PLEK

Column: Table_2.XLS-Sheet1-Unnamed_27
Caption: was used to evaluate the immune infiltration status of patients in different risk groups (**Supplementary Table 2**)  Click here for additional data file
Genes (5): BCL2L1, CD274, CX3CL1, PIK3CD, RETNLB

Column: Table_2.XLS-Sheet1-Unnamed_28
Caption: was used to evaluate the immune infiltration status of patients in different risk groups (**Supplementary Table 2**)  Click here for additional data file
Genes (5): BMP5, HAVCR2, IFIT2, RRAGB, SLAMF1

Column: Table_2.XLS-Sheet1-Unnamed_29
Caption: was used to evaluate the immune infiltration status of patients in different risk groups (**Supplementary Table 2**)  Click here for additional data file
Genes (5): ACSL4, CD27, CXCR2, ISG15, XCL1

Column: Table_2.XLS-Sheet1-Unnamed_30
Caption: was used to evaluate the immune infiltration status of patients in different risk groups (**Supplementary Table 2**)  Click here for additional data file
Genes (5): BTLA, CHRNA6, GPR171, OAS2, TNFRSF10D

Column: Table_2.XLS-Sheet1-Unnamed_31
Caption: was used to evaluate the immune infiltration status of patients in different risk groups (**Supplementary Table 2**)  Click here for additional data file
Genes (5): BATF, BMP2, LGALS9, REL, XCL2

Column: Table_2.XLS-Sheet1-Unnamed_32
Caption: was used to evaluate the immune infiltration status of patients in different risk groups (**Supplementary Table 2**)  Click here for additional data file
Genes (5): CXCL14, LAX1, OAS3, TBX21, TMIGD2

Column: Table_2.XLS-Sheet1-Unnamed_33
Caption: was used to evaluate the immune infiltration status of patients in different risk groups (**Supplementary Table 2**)  Click here for additional data file
Genes (5): ADPRH, CCL28, CD2, CD28, CD44

Column: Table_2.XLS-Sheet1-Unnamed_34
Caption: was used to evaluate the immune infiltration status of patients in different risk groups (**Supplementary Table 2**)  Click here for additional data file
Genes (5): CD48, CD53, CXCL3, PPARG, TNFRSF4

Column: Table_2.XLS-Sheet1-Unnamed_35
Caption: was used to evaluate the immune infiltration status of patients in different risk groups (**Supplementary Table 2**)  Click here for additional data file
Genes (5): ANKRD10, BMP6, BST2, KLHL6, TNFRSF25

Column: Table_2.XLS-Sheet1-Unnamed_36
Caption: was used to evaluate the immune infiltration status of patients in different risk groups (**Supplementary Table 2**)  Click here for additional data file
Genes (5): CCL21, CD274, CD40LG, OAS1, SLAMF6

Column: Table_2.XLS-Sheet1-Unnamed_37
Caption: was used to evaluate the immune infiltration status of patients in different risk groups (**Supplementary Table 2**)  Click here for additional data file
Genes (5): ADORA2A, CASP1, CD40, CXCL9, NOX1

Column: Table_2.XLS-Sheet1-Unnamed_38
Caption: was used to evaluate the immune infiltration status of patients in different risk groups (**Supplementary Table 2**)  Click here for additional data file
Genes (5): CCL23, LY75, PLA2G2A, SIT1, VTCN1

Column: Table_2.XLS-Sheet1-Unnamed_39
Caption: was used to evaluate the immune infiltration status of patients in different risk groups (**Supplementary Table 2**)  Click here for additional data file
Genes (5): CD160, IFIT1, IL6, NPTN, TNFRSF4

Column: Table_2.XLS-Sheet1-Unnamed_40
Caption: was used to evaluate the immune infiltration status of patients in different risk groups (**Supplementary Table 2**)  Click here for additional data file
Genes (5): CD44, CD79A, IFITM3, SSTR3, TNFRSF18

Column: Table_2.XLS-Sheet1-Unnamed_41
Caption: was used to evaluate the immune infiltration status of patients in different risk groups (**Supplementary Table 2**)  Click here for additional data file
Genes (5): CD247, GRSF1, IL17RD, IL1RN, TNFSF18
